Paper: PMC9603572
Gene lists read by software from the paper's tables and supplementary files (Rummagene). Names were converted to human gene symbols, whatever the organism studied; row order is not kept.

Column: ijerph-19-13308.nxml--Clip_No
Caption: watched the pre-set stimuli in random order (see one of the random orders in **Table 3**)  One of the random orders to display the video clips converted from selected observation points’ panoramasPrimary StimulationC1C2C3C4C5C6C7C8C9C10C11C12C13C14C15C16C17C18C19C20
Genes (11): C7 BBS9 C2 C6 C9 C4A C12orf57 C5 PLAC8 SUPT20H C3
